Source: Rummagene, which extracts columns of genes from supplementary tables. Genes are given as human symbols even where the study used another organism, and not in the table's order.

Genes (78): MYO7A, ZNF175, PPP5C, FADS3, GRXCR1, NCAPH2, ZCCHC14, PHF20, HP1BP3, PYCR2, LRIG1, CDH23, ANKRD9, USH1C, KLHL18, ADGRB1, MINAR2, HERC1, OCM, PRKAB1, TMOD1, FBXO33, BHLHE40, TRAM2, AGAP1, CSNK1G3, TMC1, PRRT2, WHRN, CDK14, REG3G, ESPN, SRSF7, USP42, BRD2, S100B, WBP2, AKAP9, MAPK10, ARID4A, SUPV3L1, KLC2, CXCR2, MYO15A, FAM107B, CAMSAP3, GAS2L2, KPTN, RNF10, GPR152, FERRY3, ACSL4, ATP2B2, PEDS1, ATP5F1A, PEX3, CLPP, DUOXA2, LDHB, SELENOK, ILDR1, MYO6, SRRM4, CEP250, MCPH1, YWHAE, SPNS2, CHD7, NACAD, SESN3, ABRAXAS2, KMT5B, MKRN2, GPRC5B, PRMT7, GSK3A, SETD5, PAX9
Column: pbio.3000194.s005.xlsx-GENE_LIST-Human_Ensembl_ID
Caption: We used a rapid (15-minute), noninvasive electrophysiological test, the ABR [4] (**S1**)  A summary of features of interest identified from ABR measurements in mutant mice.On the ‘Gene List’ worksheet, columns (left to right) denote gene symbol, allele tested, genotypes compared, genetic background strain, and number of mutant mice tested. The heat map represents click-evoked, 6-kHz, 12-kHz, 18-kHz, 24-kHz, and 30-kHz ABR thresholds, click-evoked ABR waveform overlay of all mice tested at the same stimulus level above threshold, and IOFs of features of the positive (P) and negative (N) peaks of the ABR waveform, including P1-N1, N2-P3, P3-N3 amplitude; P1, N1, P3, and N3 latency; and P1-P3 and N1-N3 interval. Blue cells indicate a parameter within the normal range. Red cells indicate abnormal parameters (as detailed in Methods). For threshold estimates, a red cell containing ‘20dB’ was called on the basis of the mutant mean deviating by ≥20dB from the reference range median value; all other red cells were called on the basis that 60% of observations or more fell outside the reference range. For click-evoked ABR waveform shapes, a red cell indicates that the observation of the overlaid waveforms suggested an abnormal response and that this was supported by subsequent IOF quantification; an orange cell indicates that overlaid waveforms suggested an abnormal response but this was not supported by input-output analyses. For input-output analyses, a red cell indicates the parameter was outside the reference range for at least 40% of the sound levels tested, and the arrow indicates the direction of change. A cell containing a dash (-) indicates that input-output analysis was not carried out, as waveforms appeared normal. Grey cells (containing ‘n/a’) indicate that data were not available for analysis; for example, thresholds were too high to allow waveform overlays or that waveforms were too abnormal to permit IOF analysis. Genetic background: B6N, C57BL/6N; B6JTyr;B6N, mixed C57BL/6Brd-Tyrc-Brd and C57BL/6N; C3Fe, C3HeB/FeJ; B6JIco;B10, mixed C57BL/6JIco and C57BL/10ScSn; AK;BKS, AKR/J 25.0% and C57BLKS/J 75.0%; STOCK, partly undefined background. Further columns indicate mouse gene symbol, mouse Ensembl ID, human Ensembl ID, and gene symbol of the human orthologue. Other columns summarise the other phenotyping information obtained from the Mouse Genetics Project screen at the Wellcome Trust Sanger Institute. White cells indicate that data are not available; blue cells indicate no significant abnormalities; red cells indicate that one or more parameters varied significantly from control values. This heat map can be examined in more detail by clicking on the links on the top row, which links to other worksheets showing the individual parameters tested in each test area. In these worksheets, only parameters considered to vary significantly from control values are shown, plotted as red cells. Where appropriate, the direction of the change of the paramete [...]

Genes (77): YWHAE, NCAPH2, PYCR2, GRXCR1, AGAP1, ATP5F1A, MAPK10, CSNK1G3, GSK3A, LDHB, PEDS1, MYO15A, SESN3, ANKRD9, MYO6, GPRC5B, ILDR1, GAS2L2, TRAM2, SUPV3L1, HP1BP3, KPTN, MINAR2, CDK14, SRSF7, KLHL18, PRKAB1, ESPN, USP42, KMT5B, FBXO33, ACSL4, BHLHE40, SETD5, SELENOK, PEX3, MYO7A, DUOXA2, WBP2, REG3G, FERRY3, ARID4A, FADS3, ABRAXAS2, PHF20, TMC1, KLC2, LRIG1, ATP2B2, MKRN2, FAM107B, HERC1, CAMSAP3, S100B, SPNS2, ZCCHC14, CLPP, SRRM4, GPR152, CEP250, TMOD1, BRD2, PRRT2, PAX9, RNF10, OCM, WHRN, NACAD, ZNF175, MCPH1, CDH23, AKAP9, PRMT7, PPP5C, CHD7, CXCR2, USH1C
Column: pbio.3000194.s005.xlsx-GENE_LIST-Human_Gene_Symbol

Genes (77): ACSL4, YWHAE, KLC2, HP1BP3, MINAR2, PYCR2, MKRN2, CDK14, TMC1, USP42, BHLHE40, WBP2, CEP250, HERC1, MYO15A, ARID4A, TRAM2, SETD5, PRMT7, PEDS1, FAM107B, FBXO33, KPTN, MCPH1, GPRC5B, NCAPH2, BRD2, ESPN, SESN3, PPP5C, ZCCHC14, SUPV3L1, ATP5F1A, SRSF7, GPR152, PHF20, CHD7, SPNS2, ADGRB1, LRIG1, GAS2L2, AKAP9, SRRM4, FERRY3, MAPK10, MYO7A, PRRT2, ABRAXAS2, PAX9, GSK3A, DUOXA2, CAMSAP3, FADS3, USH1C, CSNK1G3, AGAP1, KMT5B, ANKRD9, ATP2B2, MYO6, CLPP, CXCR2, RNF10, TMOD1, OCM, CDH23, REG3G, PRKAB1, KLHL18, ZNF175, WHRN, S100B, ILDR1, NACAD, LDHB, PEX3, GRXCR1
Column: pbio.3000194.s008.xlsx-Table-Human_orthologue_gene_symbol
Caption: in the mouse had human orthologues close to or within unidentified non-syndromic deafness loci (**S4 Table**)  Features of genes identified in this ABR screen.This table summarises information from a range of sources to indicate features of interest about the genes detected with ABR defects in this screen, illustrating the broad range of types of genes found associated with hearing impairment. Columns A–I and K–P were derived from the MGI database, with links given in column E. For column M, references to phenotype details of alleles reported here are not included, only reports of other alleles of the same gene. For column P, only selected key GO terms are listed. Column J was obtained by comparing the human gene location with unidentified non-syndromic hearing loss loci listed in the Hereditary Hearing Loss Homepage (Van Camp and Smith; http://hereditaryhearingloss.org/; accessed January 2019). Column Q was derived from violin plots of single-cell mRNAseq data presented in the gEAR portal (Herzano and colleagues; https://umgear.org; accessed January 2019). The criteria for inclusion of the genes were either (1) threshold above 95% confidence interval for at least one stimulus in 60% of mice of that genotype tested in the MGP screen, (2) *mean threshold for at least one stimulus more than 20 dB above wild-type mean, or (3) †further data obtained after screen confirmed raised thresholds in a larger n. All hits listed were in homozygotes unless noted as (Het) in column A when heterozygotes were screened. Four or more mice were screened unless a lower number is given in column A. ABR, auditory brainstem response; GO, Gene Ontology; MGI, Mouse Genome Informatics; MGP, Mouse Genetics Project; mRNAseq, messenger RNA sequence.(XLSX)  Click here for additional data file

Genes (1071): RARS2, L3MBTL2, RAPH1, C2orf80, MAMSTR, ZC3HC1, RALB, PTPN2, SLC38A10, CHD7, SIK3, PEDS1, CCDC134, GBF1, CDKAL1, SLCO2B1, ANXA6, RUNDC1, TCHP, ARVCF, TPI1, KRT31, MBTD1, CATIP, RAPGEFL1, NACAD, KIF21B, DHODH, TOP3B, CMBL, DHRS2, ABCD1, ATP5F1E, EHD1, LMNB2, ANKS1B, SUPT7L, OTUD6B, INAVA, PCLAF, ZNF394, RPN2, RETREG3, SQSTM1, GLG1, MAPDA, CEP250, JARID2, SEC24A, DEFB103B, COL24A1, UFL1, BACH2, DEF6, KAT14, IKBKB, CD55, SEH1L, OGFOD1, ABCA4, ARHGAP25, MAU2, RARS1, B9D2, TET1, DHX35, MAPK10, CFH, BRD7, USP21, KCTD10, POLR3F, SESN3, GMNN, IL10RB, SLC44A5, C6orf58, TATDN3, CCDC137, MYO9A, ALDH18A1, PTH, TCEAL9, TIMMDC1, PDCD2, ATP5IF1, SFXN3, GPRC5B, PLXNB3, FHIP1A, CNOT6, ANKRD6, EPC2, MYD88, MYL12B, NUTM2A, LRRC23, RHOXF1, TRAFD1, AKT2, RNF157, MATN3, BPIFB1, ELK4, ARPC2, DEFB126, SLC9A8, SEC22B, SERPINA3, ACTR6, BNIP2, REN, VPS13A, NME4, RPAP2, USHBP1, DAP, ABRAXAS2, CNBD1, DCBLD2, NDUFB8, DACT3, EVI5, LONRF3, CENPL, ARHGEF38, NFKBIL1, ZRANB1, SLC25A29, ZNF182, TRPC4AP, ZNF879, LAPTM5, DCTN5, RSAD1, PLS3, PRMT3, KIF24, FDFT1, MAD2L2, RALA, GIT2, GATC, HP1BP3, ZMYND8, SIRT2, CCDC77, DNMT3A, SLX4IP, CAPN11, MECR, CXCR1, SAP130, CYBA, DNAJC8, MTSS2, DAAM2, CERT1, EPS15, BPNT2, PIERCE1, NFKB1, BAZ1B, HACL1, MAB21L4, ADAP1, ALDH2, GBE1, SECISBP2, SUPT5H, MIS18BP1, RHOT1, SMARCAL1, GLDC, SERINC3, SMC3, AGAP1, BBX, WDR3, OSBPL3, MINDY1, MYO6, NIPSNAP3A, TRAM2, ILDR1, BRPF3, HMX3, HIBADH, SEL1L, RDH16, SLC16A6, MARCHF5, ZNF365, KLRB1, SNAPC4, ACSL4, TTLL11, CNTFR, IFT140, RAB5C, CMIP, ZNF841, SSBP1, EPC1, TRRAP, PLXNB2, MX1, DDHD1, ANKS6, FRRS1, CSNK1G3, GPC5, ATPAF2, COPG1, UCK1, CIT, TMPRSS15, PRRT2, BDH2, VWA5B1, PRAF2, RIPPLY3, EPCIP, TBC1D10A, APPL2, SLC5A6, DLG4, CCDC57, NAGA, PRMT8, GOLM2, NXN, PRRG2, SAG, VXN, MTA1, RALGPS2, CCDC159, GAP43, PEX3, PRKCZ, CAMKMT, SPATA25, GAS2L2, ASXL1, DIP2A, IL23R, PIAS2, FAM163A, MRNIP, RSPO4, IFT80, ART4, NUP85, SNX31, USP24, LNX2, TENT5C, MRM1, GPR35, COQ9, GRIN1, PRMT2, PSAT1, KNG1, RHOU, EIF2B2, NEK9, LDLRAD4, RIDA, TEPSIN, CLDN16, OCM, PIK3CB, FTO, CAPZA2, SKIDA1, MAPK1, DMGDH, CDH1, DSCC1, WNT16, KDM4B, ARMC7, GALNT15, SAR1B, DUSP5, LPAR5, ZNF106, CYP2R1, FBXW12, MCF2L, CCDC18, DONSON, VIRMA, ANKRD9, SMYD3, FBXL7, MTOR, ADAR, DDX51, TMEM185A, DCDC2C, CNOT4, IDE, EHBP1L1, ZNF239, CDH19, SNIP1, HPRT1, PTGES2, POLD3, NACC2, SETMAR, TRMO, GMNC, CDS2, SYMPK, USP5, C19orf67, TRIM65, PCED1A, CC2D1B, CMTM5, CHD9, AMFR, ZBED8, SYT1, USH1C, FBXO7, CC2D2A, METTL24, ATP11A, ARL4D, HSP90AA1, YIPF1, FRYL, ZP1, DHPS, TREM1, BRD8, RASGRP4, WDR37, FUT2, KDM4C, ZNF367, MGST3, SLC16A4, SETD4, PABIR3, SH3BGRL3, FBXO33, IDO1, TRIM56, PFKL, CBLIF, CDK5RAP2, DSG1, PEPD, GPR107, PLA2G6, ARHGEF7, TMEM9, RFTN2, LMNB1, DPM1, PIP5K1C, XTBD1, PTHLH, SLC25A43, DCTN1, CDC50A, CADM1, GYS2, DENND4C, NECAB2, KDM7A, NAAA, STARD8, SLC1A4, PEAR1, GALNT18, SLITRK4, ACTN4, PTPRD, SLC16A2, HBS1L, AFF3, CCDC106, IFITM3, DOT1L, TMEM42, CHTOP, COMMD10, LARS1, KIAA1143, YIPF7, DYNLRB2, SH3PXD2A, USP4, SETD5, RBMX, ZNF565, PITRM1, AHCYL1, WBP2, CYP20A1, DARS2, EIF4E3, DHCR24, EGFR, CXCR2, SPNS2, IFI27, LDHA, ARHGEF1, SELENOW, TRIM29, MTRF1L, NCF2, TRAF2, OXR1, NCAPH2, ORC1, MELK, SPARC, ABHD14A, CYBC1, FADS3, LRMDA, MRPS21, ZSCAN2, TEAD3, ESPN, DUOXA2, S100B, NRDE2, AGTR2, APOO, MYSM1, GRIN2A, PRMT1, FXYD3, MAGEA3, TRAF3IP3, PRMT7, ZCCHC14, XXYLT1, PIGL, CELF4, CYP2B6, SLX4, MAST2, LYRM9, PIK3CG, GLO1, MAP2K7, TTC39B, ZRANB2, ENTPD1, GRM8, SNF8, PDXK, KIF3B, RALGAPB, FAM107B, UBAP1, LRRC8D, PRPS1, SMYD5, MAN2B2, CFAP36, COQ4, NADK2, CLPP, ZNF175, NINL, METRNL, NOM1, HLA-A, ZNF184, IFT25, RHOT2, GRB2, CARMIL1, CIAO2A, NSUN2, EXOSC9, ROPN1L, BARHL1, BHLHE40, G3BP2, ZFYVE28, HDAC8, CIMIP2C, CPSF3, DCN, C5orf52, SCO1, CAPZB, NHLRC2, KAZN, TMEM127, GRB7, LTBP1, PPIL3, DEFB135, DPH6, CCL22, TEX38, PGAP2, NINJ2, ZNF408, USP30, ERLIN2, UBA2, MANEAL, ANO10, TMOD1, CTR9, C10orf120, ARID4A, SLC38A2, RAD18, CRB2, DNPEP, IDO2, GRXCR1, MYT1L, STXBP4, SNAP47, BLZF1, AGO1, SLC25A4, DYNLL1, CNOT9, DIP2B, ADAMTS19, AMOTL1, SUPT3H, VPS51, PPHLN1, CGRRF1, KLK5, CORO1C, PLBD1, POLB, TRAPPC10, MED22, SMYD4, SYTL1, PHF20, DCLK1, ECI2, MLEC, CCDC122, KIFAP3, DCDC2B, ABHD17A, ARPC4, URI1, ESCO1, DDX42, PWP1, GMDS, ZSCAN10, SRSF7, ACOT2, NCAPH, LIX1L, PPP2R2B, POLR1E, FARSA, FARP2, HECW2, MAP3K1, RBSN, LCE3B, NIPA1, SELENOK, KPTN, CALCOCO2, JMJD1C, IZUMO1R, AKAP9, ANKS4B, SNX5, ARAP2, WNT3, LRPPRC, FAM47E, TMC1, ATP5F1A, GNB3, SLC25A21, VCF1, SOCS7, PUS7L, IL22RA1, SGSM1, CYFIP1, PABPC1L, WDR89, OGDH, SDHC, ARHGEF4, UBXN10, FUNDC1, GBA2, HDAC1, LEPROT, LYPLAL1, TPM1, DOP1B, TP53RK, VPS72, CYP3A4, EEF1AKMT1, MST1, EDC4, APOL4, ENDOU, KLHL18, MDN1, ALDH3B1, ELAC2, EARS2, DBN1, XNDC1N, MIER1, STARD5, DPH2, WDR47, TFF1, TNIK, FERRY3, XBP1, SLC30A8, GLE1, KCNIP4, GFM1, PLEKHM2, SYT16, OS9, ANKRD13A, VPS53, SLC35F1, MRPS5, PNPT1, VPS33B, SH2D5, PDS5B, HERC1, SLC25A28, LZTR1, ELAPOR2, PIGF, GSTO2, CDKN2A, DYNLT2B, ENC1, STARD6, MEDAG, DRC5, CCDC160, KCNV2, SETDB1, CTNNAL1, CAMSAP3, ANXA9, ADAM17, STK32A, C19orf81, CMTM4, MAP2K2, STIMATE-MUSTN1, KLC2, EZH2, PRPSAP2, PDIA4, AMZ2, NKIRAS2, RBM47, PLSCR2, TUFT1, SPOPL, PPP3CA, TMEM98, TMC3, PLD5, PLD3, MYBPHL, SIRT3, CMTM6, COG6, ZNF287, UBE3B, ARHGAP22, UBASH3A, ELMO1, TMC6, ATXN3L, ZNF496, LRRC71, TCP11, FKBP7, SLU7, RTBDN, MYRFL, AICDA, PPP5C, NATD1, RBBP7, PRDX6, MYH9, NUBPL, NBEAL2, ATG16L1, CCDC69, IRF1, MTA3, GARIN3, CHMP6, EFNA1, DYNC1I2, ELP1, DUSP1, ARHGAP18, KLF17, NEK3, SGMS1, VWA3A, ZNF791, MRAP2, NSMF, RWDD1, KDM4E, PACSIN3, PHTF2, NFYA, IL1R2, INTS12, CIRSR, TNFAIP1, TMEM18, ACAA1, CBX1, MKRN2, INPP1, PABPC4, POLG2, TREX1, FAHD2A, LRIG1, TTLL3, C1orf174, TUBA3D, NMRK1, ADGRB1, RNASEH2C, ALDH16A1, OPTN, SPINK14, C12orf43, USP22, PRMT5, CISH, REG3G, CTTNBP2, ALPK1, MMS22L, COX6A1, ABHD5, ADCY9, ARMH3, UBE2D1, IFNAR1, NHERF4, RUFY2, MINAR2, ESCO2, FANCI, ST18, ARPC3, CBX6, NUDT12, RPIA, USP20, YPEL4, FRMD7, DMXL2, DPY30, APIP, IRAK1, CEP15, DNASE1L2, INTS2, MKS1, SLC41A3, STX8, CIBAR1, NF1, ABTB3, CSMD1, FYN, TMEM165, TOMM20L, GCLC, COG2, TRMT2A, ACOT6, FZD6, SEC16B, TSFM, CLK1, ARHGAP17, IRF5, DSC2, WRAP53, OAS1, GPC6, ATP8B2, PFKFB4, LDHB, SULT1C3, MCPH1, LGALS7, TCF4, GPR152, APOL1, IRF7, PLXNA2, MYH14, RBAK, DCX, USP42, WHRN, TRIM66, CBX5, MTFMT, ISG20, DUSP3, GDA, YDJC, KLHL30, KRT7, ALDH1B1, LSM10, CD300LG, KCNE2, GRSF1, PABPN1L, ADPGK, ANKRD13D, CAPRIN2, CDC6, SCN3B, ACER1, NHP2, APOOL, USP33, DUSP4, ACBD5, TGM6, FNIP2, DENND1B, TMEM126A, BIVM, NDUFS3, HIRA, PTH1R, CHST11, MYO15A, TCEAL5, CABP1, PDK3, MGAT4C, PLEKHG1, HDAC3, NPLOC4, FBXO47, GTF2H2, SEC23A, RASSF1, MOSPD1, RNF10, DHX33, ARSG, MAGI2, AGPAT3, DUSP26, ATAD3A, DLG2, AP4E1, TK1, CAND2, OSBPL9, UEVLD, ATXN10, ADAMTS3, NAT10, BAP1, LSM11, ENTPD6, RHD, IFNLR1, EZR, GSK3A, KDM8, SRC, SGO2, USP3, C14orf119, CEP41, CPAP, RTF1, CATSPERE, DLG3, REPIN1, CRLF3, PNPO, SPTBN1, MYO5A, KMT5B, RBM14, SEPTIN10, IFT38, AMPD3, BRD2, USP11, AGO3, PITPNM1, TRMT10A, TPD52L2, STK39, SLC20A2, ADGRD1, SMYD2, SLC25A20, TRIM45, CFAP61, CORO6, XPNPEP1, AP4M1, DIPK1A, OAF, GIMAP6, CREB3L1, DDX55, MFRP, SLC25A30, PRKAB1, DDAH1, CCDC24, TCF7L2, TTLL4, MPG, CARD9, SGO1, SYNJ2, TRIM17, PLIN2, TBC1D22A, SLC5A2, STARD13, LAMC3, SETD1A, POLR3G, TMEM254, BPGM, HM13, CDH23, GTF3C5, AP2A2, CTCF, ASTE1, PAM16, PRAMEF6, LACC1, ABCB6, CBX7, CYB561, FGGY, KCNH4, RAB29, APOE, MATN1, THEMIS2, SLC66A3, HLA-DRB1, SSR2, LEO1, RASAL2, KLK9, RIPK4, SUPV3L1, ATP2B2, CDK14, INKA2, RHOBTB3, SMPD4, PXYLP1, TGFB1I1, DCAF11, KRT76, SLC5A7, ANP32E, MIGA2, MFSD2B, RNASEH2B, SQLE, PYCR2, ADCY2, CYFIP2, DAPK2, MTHFD1L, MSMO1, ELL2, NGRN, MYO7A, ABTB2, ALG13, RCOR2, GLT8D2, DDX27, RAB15, POP4, RAB21, PIK3R2, TCF7L1, TRUB2, DYNLRB1, C10orf90, RPGRIP1L, MROH7, SELENON, SLC22A5, WDTC1, YWHAE, SMS, ARID2, ATP5PB, SNAP29, ARID1B, ZZZ3, SRRM4, LTAP1, CDCA8, PFN1, MYO10, CPT2, PAX9, PPP1R42, TM9SF4, ARPC1B, OTUB2, CRLS1, ATG16L2, GTF2A1, BRDT, SRSF4, ORC3, CRACDL, TRAF6, ASPM, KLHL21, PTH2R, VANGL1, ERP44, TWF1, DENND1C
Column: pbio.3000194.s006.xlsx-GENE_LIST-Human_Ensembl_ID
Caption: the derived tm1b allele with an exon deleted or were edited alleles (S1 and **S2**)  A summary of ABR results from all mutant lines tested.See S1 Table legend for details of columns and key to data representation. Additional columns to the right indicate the significant calls for each stimulus threshold, with red where p-value is greater than the appropriate critical value and blue where the p-value is not significant, using a two-way contingency table and the Fisher exact text. For new mutant lines tested, the Bonferroni-corrected critical p-value = 4.1 × 10−5, and for positive control lines, the critical p-value = 0.05, as these were compared with littermate controls due to their unique genetic background. Mutant lines tested are grouped in rows in the following categories: (1) Mutant mouse lines screened when gene was previously reported to be associated with hearing impairment. (2) Mutant mouse lines of known deafness genes where the mouse line did not show raised ABR thresholds. (3) Comparison of mutant lines when more than one allele was screened. For both Rnf10 and Selk, the tm1a allele responses were normal, but the tm1b allele responses showed an abnormal feature. For a further two genes, Spns2 and Zfp719, responses from mice carrying the tm1b allele were marginally more affected than those from mice carrying the tm1a allele. In one unusual case, a targeted mutation in the Slc25a21 gene only produced affected ABR responses for the tm1a allele, where the inserted cassette of DNA was found to interrupt expression of the neighbouring Pax9 gene and result in phenotype differences [8]. Once this cassette was removed to produce the ‘b, ‘c’, and d’ alleles, expression of Pax9 was restored, and the normal ABR phenotypes were also restored. (4) The main grouping of the table lists a summary of the ABR results for all the mutant lines tested, listed alphabetically. ABR, auditory brainstem response.(XLSX)  Click here for additional data file

Genes (1134): EHBP1L1, BRD2, NEBL, BAZ1B, GLG1, IL22RA1, LTAP1, PRMT7, PPP5C, CDCA8, SPATA25, NDUFB8, CATIP, PRDX6, MOSPD1, NELFE, NEK9, ZNF184, MAPK1, CCDC134, G3BP2, KCNH4, ADPGK, THEMIS2, URI1, TRMT10A, SUPT5H, CERT1, TCF7L1, SLC9A8, PRPS1, C10orf90, PRPSAP2, RNF125, LZTR1, DNMT3A, GSDME, APOOL, SAG, AKT2, ARRDC5, ARVCF, GPR152, GTF2H2, NSUN2, EXOSC9, ACBD5, RIPPLY3, HECW2, WNT16, MINDY1, SEC23A, ATP5F1A, SLAMF9, PUS7L, TMC6, FAHD2A, MARCHF5, CMTM4, RBM14, GSTO2, FKBP7, PTHLH, SCO1, ALG13, CFH, UEVLD, TRAF6, RTBDN, ADCY2, RPGRIP1L, RAPGEFL1, KIF18B, ZC3H14, RAB29, CDC6, NMRK1, SETD4, ANKS6, AP2A2, RIPK4, SLU7, MAGI2, DAPK2, USP33, PTH1R, KRT76, MTRF1L, BRPF3, EHD1, IL1R2, BIVM, IDO2, DDX55, COG6, FRYL, HM13, MROH9, PHF20, KDM4B, MYH14, TSFM, ARHGEF7, SLC41A3, CBX5, ANO10, WDTC1, DCDC2B, DBN1, C10orf120, SRSF7, SLC5A6, GBE1, ARPC3, LAPTM5, DHCR24, MRNIP, LDHB, AICDA, CTTNBP2, KLRB1, KIF24, DUSP26, FADS3, CPSF3, TGFB1I1, NUP85, SLC25A28, GPR35, DDHD1, SMC3, HIRA, VPS53, FTO, AGAP1, SOCS7, MYL12B, POLR3G, ARL4D, CXCR1, RBMX, KRT7, DIP2A, ARMC7, PTPN2, USP21, OTUB2, TPD52L2, GRB7, TREM1, SYNJ2, WDR47, WHRN, DEFB135, CATSPERE, ADAR, ABTB3, SIRT3, ALPK1, EPC1, TRIM45, ERLIN2, NUTM2A, CHKA, UBAP1, DIPK1A, OTUD7B, RAB15, TRAPPC9, APIP, KPTN, COPG1, STK32A, LTBP1, KLK5, BAP1, SETD5, LNX2, SPTBN1, RBM47, DENND1C, MYBPHL, NINL, FHIP1A, RALB, BARHL1, MROH7, CAPZB, ENTPD1, LYPLAL1, SIK3, DCAF11, MDN1, SLC16A4, PIGL, GPC6, CBX6, ARHGAP25, EGFR, ART4, TREX1, RASSF1, NAGA, DUOXA2, USP11, TMC1, TCF4, EVI5, TMEM185A, IFT38, DDX42, DACT3, IRF7, ZNF565, DOT1L, LEPROT, XPNPEP1, MELK, RWDD1, ALDH2, PIK3CB, SPINK14, ARAP2, ZFYVE28, IFT25, SULT1C3, NHP2, CARMIL1, NF1, VPS72, CCDC160, MST1, SPNS2, C19orf81, LRIG1, ACSL4, IL23R, FERRY3, HAO2, GRB2, LAMC3, TTLL3, EPCIP, DAAM2, HRNR, REPIN1, BPGM, MBL2, FARSA, DNAJC8, USP20, XXYLT1, REN, SECISBP2, LPXN, ROPN1L, DHRS2, MTA3, PTGES2, FBXL7, POLG2, PLEKHM2, ASXL1, ZNF496, RHOBTB3, KAT2B, MEDAG, LIX1L, TATDN3, LRRC71, HOMEZ, MFRP, USH1C, PUS10, ADAMTS3, CYFIP2, FANCI, ANXA6, CRACDL, NUDT12, DNAH17, MAP2K7, ALDH18A1, ANXA9, SLC35D4, C5orf52, KIAA1143, RARS2, RHOXF1, SELENON, CYP3A4, GMDS, USHBP1, GPBP1L1, RASGRP4, MATN1, PHTF2, NKIRAS2, RAPH1, KMT5B, ACTL10, NRBP1, RSPO4, CRLF3, NXN, NCF2, CHMP6, RPN2, EZR, TTLL4, PTH, RNASEK, GDA, APOL1, EARS2, MYO7A, CDKAL1, SLC25A29, SLC25A30, ZRANB2, IRAG2, COMMD10, CDC50A, KLF17, NIPSNAP3A, RNF157, CABP1, PITRM1, ZNF841, TEX38, GOLM2, C6orf58, DENND1B, PLSCR2, SMARCAL1, TTC39B, MKRN2, RBBP7, ADGRD1, RAB5C, CGRRF1, DUSP5, STAU2, YDJC, NINJ2, GIMAP6, PDS5B, NFKBIL1, CHST11, XTBD1, CLK1, ARID2, MANEAL, PGAP2, MAU2, CDK5RAP2, DPM1, ZP1, RSAD1, RETREG3, CISH, LRPPRC, PFKL, SNAP47, MAP2K2, MYD88, PRRG2, KCNV2, SPOPL, PWP1, MGAT4C, OSBPL3, EIF3H, MAD2L2, ZMYND8, SQSTM1, RNF10, ZNF182, TCEAL9, MBD1, TIMELESS, ZNF106, DRC5, GCLC, SFXN3, CDH19, PIK3CG, CASP12, IRF5, CIRSR, SRRM4, B9D2, SGMS1, ZC3HC1, ZNF239, MED22, RHOU, KCNIP4, IFNAR1, UBE2D1, COQ9, NCAPH, DYNC1I2, DYNLRB1, CBX7, NHERF4, FDFT1, PNPO, NME4, LACC1, NCAPH2, SCAF11, RPIA, SMPD4, CCDC18, RIMBP2, PITX1, RAB17, VWA5B1, TENT5C, PDXK, RALA, ARMH3, YPEL4, RAD18, SEC24A, PIAS2, L3MBTL2, PLBD1, PRKAB1, KIF21B, SMYD4, APPL2, ATP5PB, SERINC3, LONRF3, VWA3A, CORO6, TRAF3IP3, SQLE, CAMKMT, GATC, MBTD1, AP4M1, GFM1, ZSCAN2, RAB21, RTF1, CDH1, HSP90AA1, OTUD6B, UNK, KDM8, MFSD2B, NUBPL, DMGDH, CYP11A1, UCK1, DDX27, USP4, GBF1, CHD9, TIMMDC1, ZRANB1, IFT80, LCE3B, EEF1AKMT1, EPC2, GRXCR1, INKA2, KDM7A, GPR107, PRAF2, ZNF175, CD55, NOM1, VPS13A, BNIP2, ACAA1, PSPH, ATAD3A, TRAM2, TMEM98, TM9SF4, UFL1, RPAP2, DHPS, DCTN5, OXR1, CFAP61, FGGY, SYT1, AMFR, LPAR5, CEP15, ADAM17, KLHL18, ILDR1, MYT1L, SNAP29, ANP32E, AFF3, CCDC57, PEAR1, DARS2, RCOR2, HDAC8, TNIK, PLD5, DYNLL1, RBSN, CPAP, TPI1, GPRC5B, PYCR2, PLEKHG1, TBC1D10A, SSR2, OAS1, PDK3, USP3, MYO15A, CHD7, MYH7B, SNF8, SCN3B, DUSP3, CNOT9, WNT3, GYS2, IZUMO1R, SLC16A2, DAP, PLS3, CCDC77, CCDC24, PEX3, DCDC2C, SMYD5, DENR, PEDS1, HLA-A, NECAB2, ENDOU, TMEM127, RNASEH2C, SUPT3H, HP1BP3, GTF2A1, PABIR3, PPP3CA, DEFB126, TUFT1, UPB1, JARID2, CXCR2, MAPK10, BHLHE40, AGPAT3, SLC20A2, TGM6, PABPC4, CPT2, GTF3C5, HIBADH, CYP2B6, ABCD1, POLR3F, KCTD10, MPG, CALCOCO2, PAX9, FXYD3, TRAPPC10, PXYLP1, ARID1B, TRRAP, PCED1A, HACL1, SLC25A43, USP42, IDO1, C2orf80, TK1, GLDC, CAND2, NDUFS3, TWF1, NAT10, KLHL21, VXN, NFKB1, CHTOP, MRAP2, AGO1, CC2D1B, ACOT2, SPARC, SNX8, OGDH, CC2D2A, DYNLT2B, POP4, PRMT5, INTS2, MECR, SNX5, TMPRSS15, SETDB1, MTOR, TRIM21, TFF1, DCN, PDCD2, SH3BGRL3, TRAF2, PRAMEF6, ZNF408, USP24, ATXN10, BLZF1, RHOT1, KIF13B, SAP130, SERPINA3, GRIN1, VAMP3, TET1, OCM, ATP11A, SAR1B, BBX, SEL1L, SRC, STARD5, CCDC106, TRIM29, DCTN1, ESCO1, KLHL30, AP4E1, TMEM9, PTPRD, TRIM17, DYNLRB2, SMYD3, COL24A1, PRMT2, EIF4E3, CD300LG, BACH2, CSMD1, MTSS2, INAVA, CIMIP2C, CCDC69, ABHD5, AKAP9, VPS51, MTFMT, FNIP2, PIK3R2, SSBP1, RARS1, SGO1, GBA2, USP30, SLC44A5, EXOC3L2, PIGF, RALGAPB, ELMO1, CAPRIN2, OAF, MCF2L, MTA1, EPS15, TRIM56, MAP3K1, PLXNB2, DHODH, CTNNAL1, ABHD17A, ZNF394, REG3G, CYB561, OGFOD1, ZCCHC14, POLB, PAM16, MAPDA, TMC3, DPH2, SNAPC4, SDHC, ESCO2, MX1, DNASE1L2, ARSG, GAS2L2, ABCB6, PITPNM1, SLX4, USP5, DUSP1, MAST2, PDZK1, KDM4C, HDAC3, CDS2, PRMT3, PLXNB3, MRPS5, DSCC1, MCPH1, PRMT8, ATG16L1, SLC22A5, GIT2, SMYD2, MTHFD1L, DPH6, CLDN16, CREB3L1, ANKRD13A, TOMM20L, UBASH3A, SLC30A8, SIRT2, IRAK1, GMNN, SRSF4, NACC2, DUSP4, GRIN2A, TRIM25, SGO2, ATXN3L, COG2, FUT2, ELL2, LMNB2, TCEAL5, PRRT2, CAPN11, CTCF, XBP1, ERP44, GALNT18, CRIM1, MAMSTR, RALGPS2, LDHA, PRKCZ, ARPC4, TP53RK, ADAP1, USP37, SMS, DMXL2, SLX4IP, LRRC8D, DHX35, GLT8D2, CSNK1G3, YIPF7, LEO1, BPIFB1, ATP2B2, GLE1, WDR3, FBXO7, SNX31, MGST3, ZBED8, ENC1, SH3BP4, NSMF, ABTB2, ALDH16A1, STARD13, APOO, UBA2, RASAL2, CARD9, LMNB1, SLC5A2, ORC1, NEK3, WBP2, CLPP, ELK4, PNPT1, PFKFB4, KDM4E, ANKRD13D, UBXN10, VPS33B, DCLK1, LRMDA, GRSF1, IKBKB, OSBPL9, CORO1C, SLITRK4, COQ4, MYO9A, CBX1, SEC16B, TEPSIN, SLC38A10, TCF7L2, PIERCE1, RFTN2, CMTM5, MSMO1, SKIDA1, ABRAXAS2, ANKS1B, MYO6, CNOT4, TPM1, MYH9, MAN2B2, SGSM1, TTLL11, STIMATE-MUSTN1, DNPEP, IFI27, CMTM6, CYP20A1, MLEC, CAMSAP3, MKS1, RNF138, NBEAL2, SLC25A20, OS9, CCL22, LSM11, ZNF365, FKBP3, MRPS21, RHD, PFN1, NATD1, USP22, CCDC137, PABPN1L, ARPC1B, CDH23, ACTR6, HPRT1, CRLS1, STXBP4, MIGA2, GMNC, FBF1, KIF3B, MACROD1, ADCY9, ARID4A, PPHLN1, MED23, PEPD, NACAD, SH2D5, LSM10, SLCO2B1, NPLOC4, HMGXB3, HMX3, TRMO, ZNF367, MYO10, BRD7, ARHGEF38, PLET1, NADK2, RBAK, DONSON, GNB3, CIAO2A, FAM47E, HBS1L, ASTE1, CMBL, MYO5A, ELAC2, C14orf119, FRMD7, DENND4C, COX6A1, SH3PXD2A, STARD8, CNBD1, IFT140, SETD1A, FBXW12, AMZ2, JMJD1C, TMEM254, AMPD3, KRT83, ZNF879, IRF1, ARHGEF4, HLA-DRB1, GRM8, SLC25A4, ARPC2, LYRM9, TMEM126A, INPP1, RIDA, WDR89, NHLRC2, ACOT6, PLXNA2, KCNE2, METTL24, AMOTL1, MYSM1, YIPF1, WFIKKN2, GSK3A, TRPC4AP, HDAC1, SLC5A7, TMEM18, SEH1L, STARD6, WDR37, DIP2B, ATP5F1E, POLR1E, CDKN2A, DEF6, SYTL1, TRIM66, CAPZA2, CDK14, NRDE2, BDH2, S100B, CYBA, METRNL, ANKRD6, RDH16, BRDT, MYRFL, MIS18BP1, PTH2R, TBC1D22A, FAM163A, FZD6, SLC16A6, ANKS4B, DLG4, ARHGAP22, MIER1, CYFIP1, PLA2G6, ST18, NFYA, FBXO33, SUPV3L1, TOP3B, GPC5, DLG3, DPY30, ATP8B2, CCDC122, NAAA, PABPC1L, ADAMTS19, EIF2B2, STK39, CNOT6, TCHP, ATG16L2, CFAP53, PPP2R2B, PACSIN3, ALDH3B1, IFITM3, ZNF791, HERC1, TCP11, ARHGAP17, OPTN, DLG2, FYN, CNTFR, ZSCAN10, GARIN3, INTS12, EFNA1, LARS1, C19orf67, DDX51, RNASEH2B, CFAP36, DEFB103B, DSG1, ESPN, PLD3, ABCA4, CYBC1, ARHGEF1, PDIA4, AHCYL1, ABHD14A, VCF1, SNIP1, CCDC6, KNG1, DHX33, ASPM, KRT31, FUNDC1, CIBAR1, ATPAF2, UBE3B, PRRC2B, PSAT1, KLK9, CCDC159, CTR9, DCX, IL10RB, CEP41, ACTN4, C1orf174, XKRX, DOP1B, NIPA1, LRRC23, GLO1, C12orf43, TRUB2, CELF4, SLC35F1, KIFAP3, FAM107B, FARP2, TEAD3, NGRN, LGALS7, STX8, SEC22B, ARHGAP18, MAB21L4, AGTR2, SETMAR, DCBLD2, ORC3, ZZZ3, VANGL1, TRAFD1, APOE, RHOT2, TUBA3D, TRMT2A, CYP2R1, MMS22L, SUPT7L, KLK6, MAGEA3, SEPTIN10, KLC2, SLC38A2, DDAH1, YWHAE, SLC1A4, KAZN, EZH2, MINAR2, POLD3, CIT, PRMT1, IFNLR1, SESN3, GAP43, ENTPD6, IDE, PLIN2, ISG20, CRB2, CMIP, SLC25A21, BRD8, CENPL, CCDC127, ALDH1B1, PIP5K1C, RUFY2, TMEM42, LDLRAD4, SYMPK, TRIM65, CADM1, ACER1, MRM1, WRAP53, ECI2, RUNDC1, NHERF2, SELENOW, ATP5IF1, APOL4, BPNT2, ELP1, CEP250, EDC4, ANKRD9, FBXO47, TNFAIP1, FRRS1, PPP1R42, SYT16, ELAPOR2, DSC2, SLC66A3, TMOD1, GALNT15, SELENOK, TMEM165, PCLAF, ZNF287, PPIL3, MATN3, AGO3, VIRMA
Column: pbio.3000194.s006.xlsx-GENE_LIST-Human_Gene_Symbol

Paper: PMC6459510
